Paper: PMC6065419
Source: Rummagene, which extracts columns of genes from supplementary tables. Genes are given as human symbols even where the study used another organism, and not in the table's order.

Column: 41598_2018_28286_MOESM1_ESM.xlsx-Supplementary_Tab_S3-Gene_symbol
Caption: level was not statistically different between both groups (P = 0.30) (see Supplementary Table **S1**)  Supplementary Information File 1
Genes (29): SPAM1 FOXO1 SERPIND1 SERPINA1 AOAH PDK4 POU1F1 GLB1L3 MAS1 PPP1R1A DHTKD1 PTGER4 IGF1 IRS1 PER2 CHST9 GLA PGM2 PGM2L1 GCG FUCA2 ST8SIA4 LDHC SERPINE1 SERPINF2 NEU2 GLT8D1 TNF UGP2
